Source: Rummagene, which extracts columns of genes from supplementary tables. Genes are given as human symbols even where the study used another organism, and not in the table's order.

Genes (6): CD4, CD69, CXCR6, IL17A, IL22, ITGAE
Column: PDIA-39-46313.nxml--Variable
Caption: was demonstrated that the intensity of marker fluorescence diminished throughout the therapies (Figure 4, **Table 1**)  Changes in the immunoreactive area (%) of CD8, CD4, CD103, CD49, CD69, CXCR6, IL-17A and IL-22 proteins in patients during therapy with: anti-interleukin-17 (anti-IL-17), anti-tumour necrosis factor α (anti-TNF-α), methotrexate (MTX) (week 0, 4 and 12). Bars with an asterisk show statistically significant differences (*p < 0.05)EpidermisAnti-IL-17:CD4CD103CD49CD69CXCR6IL-17AIL-22Anti-TNF-α:MTX:

Paper: PMC8953865
